Paper: PMC9689825
Gene lists read by software from the paper's tables and supplementary files (Rummagene). Names were converted to human gene symbols, whatever the organism studied; row order is not kept.

Column: diagnostics-12-02789.nxml--Abbreviation
Caption: the detection level; however, the 20 markers showed significant upregulation in deceased COVID-19 patients (**Table 1**)  A list of the markers showed significant upregulation in COVID-19 deceased patientsADABTCCA12CAPGCD40CDCP1CXCL9DPP6EDIL3ENTPD2Flt3LIL-6IL-8LIFLRP1OSMPD-L1PTNSTX8VEGFA
Genes (18): EDIL3 CXCL9 IL6 ADA CD274 LIF VEGFA DPP6 LRP1 CDCP1 ENTPD2 PTN STX8 CD40 CA12 OSM BTC CAPG
